Paper: PMC4989048
Source: Rummagene, which extracts columns of genes from supplementary tables. Genes are given as human symbols even where the study used another organism, and not in the table's order.

Column: main.nxml--Gene_name
Caption: (Group A) and in a separate group of eight additional (Group B) OA patients (**Table I**)  Real-time PCR validation of RNA-seq analysis. (NS = not significant P > 0.05)FCTNFAIP6TNFRSF11BCOL1A2HAPLN1FRZBCOL2A1ACANSOX9
Genes (8): ACAN, COL1A2, COL2A1, FRZB, HAPLN1, SOX9, TNFAIP6, TNFRSF11B

Column: mmc2.xls-Genes_10_FDR_and_1_5_Fold-Unnamed_1
Genes (1312): ABCA9, ABCB9, ABCC8, ABHD2, ABI3BP, ABRACL, ACADL, ACAN, ACCS, ACKR3, ADAM11, ADAM12, ADAM9, ADAMTS1, ADAMTS12, ADAMTS13, ADAMTS14, ADAMTS3, ADAMTS5, ADAMTS6, ADCY1, ADCYAP1R1, ADGRG1, ADGRG2, ADGRG6, ADM, ADTRP, AFAP1L1, AGAP6, AGAP9, AGTR1, AGTR2, AHR, AJAP1, AK5, AKR1C1, AKR1C2, AKR1C3, ALDH3B1, ALDH5A1, ALS2CL, ALX4, AMPH, AMTN, ANGPTL1, ANK3, ANKRD24, ANKRD44, ANKRD9, ANLN, ANO5, ANO8, ANPEP, ANXA1, ANXA8, ANXA8L1, AOC2, AOC3, APBB2, APCDD1L, APOBEC3C, APOD, APOL1, APOL3, AQP1, AQP6, AQP7, ARFGEF3, ARG2, ARHGAP11A, ARHGAP24, ARHGAP28, ARHGAP44, ARHGAP9, ARHGEF16, ARID5B, ARL4A, ARL4C, ARMH1, ARSG, ARSI, ASAP2, ASF1B, ASIC1, ASIP, ASPM, ASPN, ATAD5, ATAT1, ATP1B2, ATP6AP2, ATPSCKMT, ATRNL1, B3GNT2, B3GNT5, B4GALNT4, BAALC, BACH1, BAG2, BARX2, BATF2, BBS1, BCAS4, BCO2, BDNF, BIRC5, BIRC7, BMAL2, BMP2K, BMP6, BMPR1B, BOC, BOK, BPGM, BRCA2, BST2, BTBD16, BTN3A1, BUB1, BUB1B, BZW2, C10orf105, C17orf107, C1GALT1, C1GALT1C1, C1QL1, C1QTNF1, C1QTNF2, C1QTNF3, C1QTNF4, C1QTNF7, C2orf72, C3, C3orf52, C3orf70, C4A, C4B, C4BPA, C6orf132, C7, CA12, CACHD1, CACNA1A, CACNA1C, CACNA1D, CACNA1E, CACNA2D2, CAMK2B, CAMKMT, CAPN6, CAPS, CASP12, CASP4, CATSPERT, CBLN4, CBR3, CCDC112, CCDC146, CCDC181, CCDC85A, CCL20, CCN4, CCNA2, CCNB1, CCNB2, CCND1, CCNE2, CCNYL1, CD163L1, CD300C, CD40, CD52, CD55, CD58, CD68, CD72, CD79B, CDC20, CDC42EP3, CDC6, CDH10, CDH19, CDH2, CDHR1, CDHR3, CDK1, CDK6, CDKN1A, CDKN2B, CDKN3, CEACAM19, CELF2, CENPE, CENPF, CENPH, CENPK, CENPP, CENPU, CENPV, CENPW, CEP15, CEP55, CERS1, CES1, CFAP221, CFAP43, CFAP54, CFAP70, CFAP91, CFH, CFHR1, CGRRF1, CHADL, CHDH, CHML, CHRD, CHRDL2, CHST13, CHST15, CIMAP1B, CISH, CITED4, CKAP2, CKAP2L, CKB, CKS2, CLCF1, CLDN1, CLDN15, CLDN23, CLDN7, CLIC3, CLIC6, CLXN, CMTM5, CMYA5, CNIH1, CNKSR2, CNKSR3, CNMD, CNTFR, CNTN1, CNTNAP1, CNTNAP3B, COBL, COL11A2, COL12A1, COL13A1, COL14A1, COL15A1, COL16A1, COL18A1, COL1A1, COL22A1, COL24A1, COL25A1, COL27A1, COL5A3, COL6A3, COL7A1, COL8A1, COL8A2, COL9A1, COL9A2, COL9A3, CORO1C, CPAMD8, CPEB2, CPLX1, CRACD, CRACDL, CRIM1, CRLF1, CRTAC1, CSDC2, CSRNP1, CXCL8, CXXC4, CYB5R4, CYFIP2, CYP27B1, CYP39A1, CYP4X1, DACT1, DACT3, DAW1, DBNDD1, DCAKD, DCC, DDHD1, DDIAS, DDIT4, DEF6, DENND2A, DENND2D, DENND3, DEPDC1, DES, DGKI, DHRS3, DIAPH3, DIPK1B, DIRAS1, DIXDC1, DKK1, DKK3, DLGAP1, DLGAP5, DLX4, DLX5, DMKN, DNAH6, DNAJC12, DNAJC22, DNER, DOK6, DOP1B, DPP4, DPY19L2, DRC3, DSCAML1, DSG2, DTL, DUSP15, DUSP4, DUSP5, DUSP6, DUSP8, DYNC1I1, DYNLT3, DYSF, E2F1, EAF2, EBF3, ECT2, EDEM2, EDNRA, EEF1E1, EEPD1, EFHD2, EFR3B, EGR2, EHD4, ELMO1, EMP1, ENOX1, EPDR1, EPHA3, EPHB3, EPHB6, EPHX1, EPSTI1, ERBB4, ERFE, ERICH3, ERMP1, ESPL1, ESR1, ESRRA, ETNPPL, ETS1, ETV4, EVA1A, EVI2A, EVI2B, EVL, EVX1, EXTL1, EYA4, EZR, F11R, F13A1, F2R, F3, FABP5, FAIM2, FAM111B, FAM149A, FAM163A, FAM167A, FAM167B, FAM180A, FAM180B, FAM234B, FAM43B, FAM78B, FAM89B, FANCI, FAP, FAT3, FBLN2, FBLN7, FBXO16, FGD6, FGF13, FGF14, FGF9, FGFR2, FGFR3, FGFR4, FHL2, FIGN, FILIP1L, FLVCR2, FMN1, FN1, FNDC1, FNIP2, FOSL1, FOXA2, FOXA3, FOXF1, FOXM1, FPGT-TNNI3K, FREM3, FRMD6, FRMPD3, FRRS1, FRY, FRZB, FSTL1, FSTL3, FTCD, FXYD1, FXYD3, FYB1, FZD1, FZD10, FZD2, FZD3, FZD9, GADD45B, GALNT12, GALNT13, GALNT16, GALNT7, GAS1, GAS2L3, GASK1A, GBP4, GDF10, GDF6, GDF7, GEM, GFRA2, GGH, GGT1, GGTA1, GH1, GINS2, GINS4, GIPR, GJA1, GJB2, GJC1, GLI1, GLI2, GLIS1, GLIS3, GLP2R, GLRB, GLRX, GLRX3, GLYATL2, GMFB, GMNN, GNAI1, GNB3, GNG11, GNPNAT1, GPC4, GPC5, GPC6, GPD1, GPM6B, GPR135, GPR176, GPR183, GPRC5B, GPSM3, GRAMD2A, GRIA2, GRIK2, GRIK5, GRIN2C, GRIP1, GSE1, GSKIP, GUCY1A1, GYG2, H2AZ1, HAAO, HAPLN1, HBA1, HBA2, HBB, HCAR1, HEBP2, HEG1, HERC5, HES6, HEY2, HHAT, HHIPL1, HILPDA, HJURP, HMCN1, HMGA1, HMGA2, HMGCLL1, HMMR, HNRNPU, HOMER2, HOXA3, HOXA6, HOXB2, HPDL, HPSE2, HS3ST2, HSD17B11, HSD3B7, HSPB8, HSPB9, HTR2B, HTRA1, HUNK, HYCC1, ICA1, ICAM1, ID2, IER3, IFI27, IGF2, IGF2BP2, IGFBP3, IGFBP4, IGFBP7, IGSF3, IHH, IL10, IL11, IL13RA2, IL17RB, IL18BP, IL27RA, IL32, INHBA, INHBB, INMT, INSC, IQGAP3, IRS1, IRX2, IRX5, ISG15, ISM1, ISM2, ITGA2B, ITGA3, ITGA4, ITGA9, ITGAX, ITGB4, ITGB5, ITIH6, ITM2A, ITPR1, ITSN1, JADE3, JAK3, JAKMIP3, JAM2, JMJD7-PLA2G4B, KAZN, KBTBD11, KCNA1, KCNAB1, KCND1, KCNE4, KCNG2, KCNIP2, KCNIP3, KCNK5, KCNN4, KCNS1, KCNS3, KCNT2, KDM5D, KHDC4, KIAA1217, KIAA1755, KIF11, KIF12, KIF18A, KIF1A, KIF20A, KIF23, KIF5C, KIF6, KIFC1, KL, KLF17, KLF6, KLF7, KLF9, KLHL35, KLHL5, KLRD1, KNDC1, KNL1, KPNA2, KRABD3, KY, L3MBTL1, LACC1, LAMA1, LAMA5, LAMB3, LAMC2, LANCL3, LAYN, LDLRAD2, LEF1, LEFTY2, LGI4, LHX9, LIF, LMNB1, LMO2, LMO3, LMX1B, LOXL1, LRIG1, LRP1B, LRP5, LRRC3, LRRC8B, LRRC8C, LRRC8E, LRRFIP1, LRRTM2, LSAMP, LTBP4, LTF, LUC7L3, LUM, LURAP1L, LY6D, LY96, LYPD3, LYPLA1, LZTS1, MAD2L1, MAF, MAGED4B, MAMDC2, MANEAL, MAOB, MAP1A, MAP1B, MAP3K5, MAP6D1, MAP7, MAPK8IP2, MAPK8IP3, MAPKAPK3, MARCKS, MARS2, MATN4, MBNL3, MBP, MCUB, MDFI, MEDAG, MEI1, MEIS1, MELK, MEOX2, MERTK, MET, MEX3D, MFSD6, MGAT4A, MICAL2, MICOS10, MKI67, MMP16, MMP28, MOB3B, MORN1, MOXD1, MPP7, MPPED1, MPPED2, MPZL2, MRM1, MSC, MSLN, MSS51, MSX2, MT-ND6, MT1A, MT1F, MT1G, MT1M, MTHFD1L, MTMR7, MTSS1, MTSS2, MTURN, MUC12, MUC20, MYBL1, MYC, MYCBPAP, MYH10, MYH14, MYH7B, MYLK4, MYO15B, MYO1B, MYO9B, MYOC, MYORG, MYOZ3, MZF1, NABP1, NAP1L2, NAV3, NBL1, NCALD, NCAPG, NCF2, NCMAP, NDRG2, NEDD4L, NEDD9, NEO1, NETO2, NEURL2, NFAM1, NFIA, NFIL3, NFKBIZ, NGF, NICOL1, NKX2-5, NKX3-2, NLGN3, NLRP1, NMT2, NOCT, NOS2, NOTCH3, NOVA1, NPAS3, NPC1L1, NPIPB3, NPR3, NPTX2, NR2F2, NRCAM, NRG2, NRG4, NRIP2, NRIP3, NRP2, NRXN2, NT5E, NTF3, NTRK2, NTRK3, NUDT11, NUDT8, NUF2, NUSAP1, NXNL2, NXPE2, OBSCN, OBSL1, OCIAD2, ODAD1, ODAD4, OGN, OLFML2B, OMD, OPHN1, OPN3, ORMDL2, OSBPL3, OSTC, OTUD1, P3H2, P4HA3, PABPC1L, PALM3, PAMR1, PANX2, PAPPA, PAQR9, PARM1, PARP10, PARP8, PAWR, PAX1, PBK, PCDH1, PCDH10, PCDH18, PCDHB11, PCDHB15, PCDHB16, PCDHB3, PCDHB5, PCDHB9, PCSK2, PCSK4, PCSK5, PDE10A, PDE1A, PDE3B, PDE4C, PDE7B, PDGFA, PDGFC, PDLIM7, PEG10, PEG3, PERM1, PERP, PGM2L1, PGR, PHKG1, PHLDA2, PI4K2B, PIEZO2, PIK3R1, PIM1, PITPNM3, PLA2G2A, PLAT, PLAUR, PLCD4, PLD1, PLEKHA6, PLEKHB1, PLEKHF2, PLEKHG1, PLEKHO2, PLK4, PLS3, PLXNA2, PLXNA4, PMAIP1, PNMA2, PNP, PODXL, PODXL2, POF1B, PON3, POPDC1, POPDC3, POSTN, POU2AF3, PPARG, PPFIA4, PPIF, PPL, PPM1J, PPP1R12B, PPP1R13B, PPP1R14C, PPP1R1A, PPP1R1B, PPP1R1C, PPP1R36, PPTC7, PRC1, PRDM1, PRDM16, PRELID3B, PREX2, PRKAR2B, PRKCB, PRKCQ, PRKG2, PRKX, PRLR, PROCR, PRR29, PRR4, PRRG4, PRRT1, PRRT2, PRSS23, PRX, PSAT1, PTCH1, PTCH2, PTGER1, PTGER2, PTGER3, PTGER4, PTGES, PTGFR, PTGS2, PTK6, PTPRD, PTPRK, PTPRS, PTTG1, PTX3, PXDN, QPCT, QTMAN, R3HDML, RAB23, RAB31, RAB32, RAB38, RAB39B, RAB3IL1, RABIF, RAC2, RACGAP1, RAD51, RAD51AP2, RADX, RAI1, RAI14, RAP2B, RARA, RARB, RARRES1, RARRES2, RASGEF1A, RASGEF1B, RASGRF2, RASL11B, RCAN1, RCAN2, RCOR2, RECQL5, RELN, REM1, RETREG1, RFLNA, RGCC, RGMA, RHBDL2, RHPN2, RIPK2, RIPK3, RIPK4, RND1, RND3, RNF128, RNF152, RNF157, RNF180, RNF43, RNPEPL1, ROM1, ROR1, ROR2, RP2, RPL22L1, RPS6KA5, RPSA2, RRM2, RSPO3, RTL3, RTL5, RTN2, RTN4RL1, RUNX1T1, RYR1, S100A2, S100A3, S100A4, S100A6, S100B, S1PR2, S1PR3, SAMD13, SAMD9, SARDH, SCARF2, SCD5, SCN2B, SCN4A, SCNN1D, SCO2, SCUBE2, SCUBE3, SCX, SDC3, SDK1, SEMA3C, SEMA4D, SEMA5A, SERINC2, SERPINA3, SERPINB8, SERPINE1, SERPINE2, SERPINF1, SERPING1, SERTAD1, SESN3, SETBP1, SEZ6L, SEZ6L2, SGCE, SGK1, SGMS2, SGO2, SGSM1, SH3BP1, SH3KBP1, SH3RF2, SHC4, SHCBP1, SHISA2, SHISA3, SIK1, SINHCAF, SIPA1L2, SIX1, SKA3, SKAP2, SKIDA1, SLA, SLC13A3, SLC14A1, SLC14A2, SLC16A10, SLC22A11, SLC22A5, SLC24A3, SLC25A27, SLC26A4, SLC2A12, SLC2A5, SLC30A1, SLC31A2, SLC35E4, SLC38A4, SLC38A5, SLC39A14, SLC40A1, SLC41A2, SLC43A1, SLC43A3, SLC44A5, SLC4A7, SLC66A3, SLC6A12, SLC6A16, SLC6A6, SLC7A2, SLC7A5, SLFN11, SLFN13, SLITRK4, SLITRK6, SLPI, SMIM5, SMO, SNCA, SNCG, SNORC, SNTB1, SNX10, SNX22, SNX7, SOD2, SORBS1, SORBS2, SORL1, SORT1, SOWAHC, SOX11, SOX15, SOX6, SOX8, SP6, SPAG1, SPAST, SPATA6, SPECC1, SPHK1, SPINT1, SPMIP6, SPOCK3, SPRY1, SPSB4, SPTSSB, SQOR, SRGAP1, SRGAP3, SRL, SSTR2, ST3GAL1, ST3GAL6, ST6GAL2, ST6GALNAC5, STARD8, STC1, STC2, STEAP4, STK26, STK32A, STK32B, STK38L, STRA6, STX1A, STXBP6, SUGCT, SULT1A1, SULT1C4, SUSD3, SV2B, SYN1, SYNDIG1, SYT11, SYTL2, TAC1, TACSTD2, TAFA3, TAGLN2, TBC1D3F, TBC1D7, TBC1D9, TBX3, TBX4, TBX5, TC2N, TCAIM, TCEAL2, TCEAL5, TCEAL6, TCEAL7, TCF7L1, TCIRG1, TDRD6, TENM1, TENM2, TENM3, TES, TEX22, TFEC, TFPI, TFPI2, TGFBI, TGFBR1, THBS4, THSD1, THSD7A, THY1, TIGAR, TIMP3, TK1, TLE2, TLE3, TLE6, TLR1, TLR6, TM4SF1, TMEM100, TMEM119, TMEM126A, TMEM132E, TMEM150C, TMEM154, TMEM176A, TMEM176B, TMEM200A, TMEM37, TMEM59L, TMEM8B, TMOD1, TMOD3, TMSB4X, TMTC2, TNFAIP6, TNFRSF10A, TNFRSF11A, TNFRSF11B, TNFRSF12A, TNFRSF4, TNFSF10, TNFSF11, TNFSF9, TNNI2, TNP1, TNS2, TOM1L1, TOP2A, TPX2, TRABD2B, TRAF1, TRAF4, TRAK1, TRANK1, TREM1, TREX2, TRIM14, TRIM36, TRIM46, TRIM73, TRIM74, TRIM9, TRMT44, TRPM8, TRPV4, TSC22D1, TSC22D3, TSC22D4, TSPAN11, TSPAN12, TSPAN15, TSPAN2, TSPAN33, TSTD1, TTC9, TTK, TTLL3, TUB, TUBA1A, TUBB2B, TWF1, TYMP, TYMS, TYRO3, UAP1, UBAC2, UBAP1L, UBE2C, UBE2D1, UBE2T, UCMA, UGP2, UHRF1, ULBP1, ULBP2, UNC5C, UPK1B, UROC1, USP2, UST, VANGL1, VASN, VAV2, VCAN, VEGFC, VEPH1, VIT, VMO1, VPS13A, VSIG2, VSNL1, VWC2, VWCE, WBP1, WDR90, WFDC2, WNK2, WNK4, WNT16, WNT5A, WNT5B, WNT7B, WNT9A, WWP2, XKR5, YRDC, YY2, ZBTB12, ZBTB21, ZC3H12B, ZC3H8, ZDHHC12, ZDHHC14, ZDHHC2, ZEB2, ZIC1, ZIC4, ZNF124, ZNF135, ZNF141, ZNF277, ZNF334, ZNF365, ZNF367, ZNF385B, ZNF385C, ZNF469, ZNF474, ZNF516, ZNF519, ZNF540, ZNF541, ZNF544, ZNF648, ZNF70, ZNF782, ZNF835, ZNF883, ZSWIM3, ZWILCH, ZWINT
